Paper: PMC7998254
Gene lists read by software from the paper's tables and supplementary files (Rummagene). Names were converted to human gene symbols, whatever the organism studied; row order is not kept.

Column: cancers-13-01290.nxml--Gene_Symbol
Caption: showed a common pattern of deregulation between the two cell lines (Table 1 and **Table 2**)  Down-regulated genes in both LNCaPR and C4-2BRLNCaPR vs. LNCaPFAM72BPTGFRCENPJKIF20BLIN7ACDH26BEND4FAM72DDEPDC1HIST1H1BEFNA5CHYSLOBYSKERSWORBYNMUANKRD18A
Genes (13): RUMY2 LIN7A ANKRD18A NMU CPAP EFNA5 KIF20B BEND4 DEPDC1 H1-5 CDH26 PTGFR RUMY4
